Paper: PMC5715273
Gene lists read by software from the paper's tables and supplementary files (Rummagene). Names were converted to human gene symbols, whatever the organism studied; row order is not kept.

Column: FEB4-7-1880.nxml--Model_name
Caption: genes and signaling pathways modulated by miR‐140‐5p in published studies. Finally, a total of 2**6**  Target genes and signaling pathways modulated by miR‐140‐5p in published studies. NA, not available; HCC, hepatocellular carcinoma; T‐ALL, T‐cell acute lymphoblastic leukemia; Th1, T helper type 1; HSCC, hypopharyngeal squamous cell carcinoma; EPCs, endothelial progenitor cells; PH, pulmonary hypertension; HUVECs, human umbilical vein endothelial cells; BTC, biliary tract cancer; TSPCs, tendon stem/progenitor cells; LLC, Lewis lung cancer cells; MSCs, mesenchymal stem cells; TSCC, tongue squamous cell carcinomaVEGFAHMGN5Pin1TAL1STAT1ADAM10HDAC7SlugSMURF1IGF2BP1IP3k2Septin 2Dnmt1FZD6PDGFRASmad2TGFBR1MMDBMP2RALAADAM10, LAMC1, HDAC7FoxP2TGFBR1, FGF9
Genes (16): FOXP1, NFIL3, HNF1A, GABPA, RUNX2, JUND, PAX5, FOSL2, JUNB, GATA2, SREBF1, E2F6, RREB1, IRF1, FOXI1, FOSL1

Column: FEB4-7-1880.nxml--Target_genes
Genes (14): HMGN5, PDGFRA, RALA, BMP2, SMURF1, VEGFA, MMD, ADAM10, IGF2BP1, TAL1, FZD6, HDAC7, STAT1, TGFBR1
